Source: Rummagene, which extracts columns of genes from supplementary tables. Genes are given as human symbols even where the study used another organism, and not in the table's order.

Genes (21): IKZF1, DLGAP1, PLGRKT, ARHGAP26, FLT3, GFI1, KMT2B, ARID3A, HIVEP3, TNFRSF11A, PSTPIP1, FAM193A, TNIP1, TPRA1, KSR1, CCN4, LEF1, HAPLN4, SCAF11, ANTXR2, GNG4
Column: v1.xml-Table_1-Unnamed_3

Paper: PMC10165422
